Paper: PMC8635692
Source: Rummagene, which extracts columns of genes from supplementary tables. Genes are given as human symbols even where the study used another organism, and not in the table's order.

Column: DataSheet_1.docx-0-Gene
Caption: other than NF2, have been recurrently reported in meningiomas (5, 11, 12, 15) ( **Supplementary Table 1**)  Click here for additional data file
Genes (10): FCMR TIGD1 PNMA6A POLR2A PTEN EEF1A1 NF2 ARID1B SMO CREG2
